Gene lists read by software from the paper's tables and supplementary files (Rummagene). Names were converted to human gene symbols, whatever the organism studied; row order is not kept.

Genes (20): PIK3R1, TERT, EGFR, MET, EPHA2, NF1, CDKN2A, CCND2, PIK3CA, PDGFRA, RB1, BMPR1A, BRAF, BMPR2, ATRX, PTEN, TP53, ERBB2, WNT5A, BMP4
Column: 13046_2023_2811_MOESM2_ESM.xlsx-Foglio1-Unnamed_5; 13046_2023_2811_MOESM2_ESM.xlsx-Foglio1-Unnamed_6; 13046_2023_2811_MOESM2_ESM.xlsx-Foglio1-Unnamed_7
Caption: then analyzed for their expression program. As shown by the integrated matrix in Fig. **1**  Additional file 2

Paper: PMC10512479
